Gene lists read by software from the paper's tables and supplementary files (Rummagene). Names were converted to human gene symbols, whatever the organism studied; row order is not kept.

Genes (66): AFDN, AKT1, ARID1A, ARID1B, ARID2, ATM, ATR, ATRX, BRAF, BRCA1, BRCA2, CBFB, CCND1, CCNE1, CDH1, CDKN1B, CDKN2A, CHEK2, CTCF, DNMT3A, EGFR, ERBB2, ERBB3, ERBB4, ESR1, FGFR1, FGFR2, FGFR3, FOXA1, FOXO3, FOXP1, GATA3, GNAS, GPS2, HRAS, IGF1R, JAK1, KDM6A, KMT2C, KRAS, MAP2K1, MAP2K4, MAP3K1, MDM2, MED23, MLH1, MYC, NCOR1, NF1, PIK3CA, PIK3R1, PMS2, PTEN, RARA, RB1, RUNX1, SETD2, SF3B1, SMAD4, SMARCA4, SPEN, SPOP, TBX3, TP53, XBP1, ZNF703
Column: 43018_2025_1087_MOESM3_ESM.xlsx-Supplementary_Table_7-Unnamed_1

Genes (35): AKT1, ARID1A, ARID1B, ATM, ATRX, CBFB, CDH1, CDKN1B, DNMT3A, ERBB2, ESR1, FGFR3, FOXA1, FOXO3, FOXP1, GATA3, IGF1R, JAK1, KDM6A, KMT2C, KRAS, MAP2K4, MAP3K1, NF1, PIK3CA, PTEN, RB1, SETD2, SF3B1, SMARCA4, SPEN, TBX3, TP53, XBP1, ZNF703
Column: 43018_2025_1087_MOESM3_ESM.xlsx-Supplementary_Table_8-Unnamed_1

Paper: PMC12858400
